Paper: PMC12480577 (part 4 of 7)
Gene lists read by software from the paper's tables and supplementary files (Rummagene). Names were converted to human gene symbols, whatever the organism studied; row order is not kept.

Column: 41598_2025_18678_MOESM6_ESM.xlsx-Main-_3C_all_DEGs-Unnamed_7
Genes (2170): RABGAP1L, COA5, TMT1A, KCNQ3, TRIL, C17orf107, GLI3, C18orf32, TGFBR3, KAZN, RIPK4, LNX1, ECI1, ELK1, TYSND1, ITPKA, CLIP2, TCEANC, PCDHGB7, SLC1A3, PHYH, MACROH2A2, TOX2, TRANK1, OSBPL5, USF2, LYNX1, SPATA17, PPP1R3G, GCNA, RCSD1, GGT7, FAM13C, TIGD6, RPS12, MUC1, CDCP1, STEAP2, NEK11, FADS1, CLEC12A, NEFL, FBLN2, SMARCD3, TMEM268, ANXA6, RTP4, COPS7A, ACSBG1, SYCP3, SYNPO2, IGSF10, PTPRR, SPIN3, SMIM3, MT-ATP6, TEAD3, ST3GAL5, ROR2, KLHL41, NUDT12, ZMYND10, CALHM2, CIB2, KIF27, SP9, GAA, CFAP263, CRAT, MT-ND6, KIF3B, PLCD3, MYBPH, GRIA1, HOXC11, PCSK4, EIF4B, SOCS2, HEYL, PPM1M, TAF1, ABCA2, C11orf65, UNC5A, C19orf73, AKT2, PSMB8, DLK2, LRTOMT, LYPD5, EMP3, FMN1, ZFP28, CD99L2, BRSK1, RAB37, CRYBG1, SNTB1, KLF15, PLP1, CELSR3, GDF5, TCEAL1, SV2A, NFKBIL1, SYNGR3, GEMIN8, ZNF563, STK16, ANKRD9, PARD6A, RGN, ACOXL, NBEAL1, CH25H, ARID5B, NR1D1, ATM, TBC1D32, ABLIM3, TMEM158, PACRG, CCN4, ZNF671, SPTBN4, KCNK15, HSPA12B, ENO4, EDA2R, SIX1, ACSS3, HSD17B4, GDF11, TRIM7, ZNF524, FBXL17, METRNL, DENND2A, ACACB, GNPTG, SMOC1, ALDH9A1, RTN4RL2, VAT1L, PPFIBP2, MPC1, TLN2, GALNT12, CPT1C, KMT2A, KCNJ5, AREG, TWIST2, VXN, LBH, ARHGEF10L, LUM, WDR54, TBX5, TRPC6, CILP, ACTMAP, ACYP2, CCDC8, BMERB1, RGMA, SLC22A23, TXNRD3, ELFN1, GLIS1, MORC4, NTAN1, APBB1IP, CHMP3, SNAI2, RPSA, PINK1, ZP3, EFHD1, MILR1, HYKK, ZBTB22, ALDH4A1, TBC1D8, FAM149A, TMOD2, CYP39A1, SMIM19, TAF1L, TRIM2, VSTM4, TLCD1, ASPNAT, KBTBD3, RMDN2, CYP4V2, AHNAK2, ZNFX1, MBP, HSF4, PDE7B, NECAB3, FNDC11, TMEM42, MAP3K5, GSE1, CBX7, CHST7, RHD, ADCK2, IDS, RPS17, TXNIP, GAS1, KAZALD1, APOL6, AGTR1, UNC5B, VDR, DDIT4, SLC27A3, METTL23, CAPS2, ZNF318, PCDHGA7, KAT6A, BAALC, TMEM187, PAMR1, MLLT3, SYPL2, CHST15, PDLIM2, STXBP6, SLC7A8, RCAN2, FGF14, HLA-B, ABCA6, CORO7, ABHD8, SAMHD1, SLC45A1, ZCWPW2, GREM2, GAS7, BOC, ERMAP, YPEL3, CRYAB, CXXC5, GPC6, PRDM8, PGRMC1, TMEM53, ARHGAP6, IGFBP3, INA, ZNF599, H2BC4, SSX2IP, NOP53, SERPINI1, CNIH3, TP53TG3D, RAPH1, ACOT2, ADRA1B, CATSPER1, ASTN2, ACOX2, COL9A3, TBC1D16, NTNG2, CEP19, HTRA3, PDK4, POU6F1, NPR1, FGFBP3, SREBF2, ZNF497, EEPD1, SALL1, SYCP2, MAFB, WDR45, RADX, ITM2C, LOXL3, TNFRSF4, ETV1, FLT3LG, C1RL, ATP6V1B1, C1R, ETFBKMT, PEMT, CYB5D2, ACCS, FCSK, ST6GALNAC5, HBA2, ID4, CAMK2B, TRPV2, AKAP6, SORL1, TRAPPC6A, SCG2, ARMCX1, MICAL1, TBCD, PTER, ADAMTSL4, MFAP4, LRP1, GRTP1, MAP6, TKFC, PRKD1, HOXC9, TMEM178A, CLHC1, H2BC5, GSG1, C10orf90, TNFSF9, IL17RE, C1S, ITGA11, NEK9, KANK2, CDKN2B, LOXL4, FXYD1, BDKRB1, EPHX1, ECH1, CTAG2, CCDC74B, SLC16A2, DIPK1A, IFIT5, PPM1H, CNNM1, VAV3, FCMR, B3GALT2, PIP4P2, ZNF655, XG, NFIL3, SLC48A1, SLC25A23, NEK1, SATB1, FZD1, HOXC8, FBXO16, WIPI1, SSC5D, ACVR2A, RAET1E, FAM167B, HPS5, RGCC, RHCE, C10orf105, APOBEC3G, C2orf81, ARHGEF6, PXK, HSBP1L1, PLEKHO2, F8, ARHGEF35, C3orf18, LYRM9, HOXC5, ZNF219, MIF4GD, SURF1, UBL3, NR4A2, RASL11B, GAREM1, MISP3, COPZ2, IL17RD, NIM1K, CD34, ZNF214, ABHD14A, PTPRS, RNF112, TCTN1, TNS1, RETSAT, CEBPB, IRS2, DYNC2LI1, MXRA5, ARHGEF2, TMEM116, TMEM220, HEY1, ADH5, KLHDC9, THAP8, IFFO1, ABCA9, EML6, SPACA9, ACOT1, SLC27A1, TMEM204, NME3, IFIT3, PPP1R3F, PARP6, TRPV3, ST8SIA1, KCTD18, ARMH1, HEPH, PRRX1, VLDLR, HDAC11, PKD1, GABRB3, GJD3, EVC, CLEC3B, A1BG, YBEY, AURKC, SHISA9, LTBP4, STAT2, CNR1, CTSD, EXOC4, NOTCH3, CDKL1, SHROOM3, TBC1D8B, HLA-A, SPATA6, A2M, ACBD4, ZNF395, PABPC1, IL3RA, ANO8, VWA8, DIRAS1, MAN1C1, GNG10, C1GALT1C1L, TWIST1, ADD3, CLMP, DEPDC7, FAM228B, OSMR, CHPF, SCPEP1, BACE1, EPS8, CFAP69, MTUS2, SESN3, SHC4, PLPP7, SPEG, RAB3IL1, SCRN2, PPP1R3C, CEBPD, CCDC183, FAM89A, COL6A2, ACAD10, DZIP3, MORN4, GPIHBP1, INHBE, PCOLCE, VPS13B, HSD3B7, FOXL2, FZD2, MT-ND3, HOXB6, CAT, FKBP8, AXIN2, CHRD, KRABD1, TAF10, DMPK, IRS1, POLR3GL, NR1H3, PHKG1, INPP4B, GSTM2, MPV17L, SPIN2A, FOSB, NEURL1, TTC39C, PPIL6, IFIT2, PARP10, IFITM2, PITPNC1, TCP11L2, RNF182, RUNX3, PXYLP1, RAB23, PDE8B, BRI3, MMAB, ATP10A, DNAJC6, LSMEM1, B3GALT4, NIBAN1, DENND2B, DBP, TMEM52, OMA1, PAX3, PIGZ, SLC17A5, ARHGEF9, MROH8, RAB31, LURAP1, SH3PXD2A, SEC14L5, PDGFRB, MYO1F, OPN3, ITPRIPL2, C1orf21, IRX1, TEF, CIMAP1B, HOXB5, FBXO8, SPATA18, FMO3, PDZD7, FAM13A, STAMBPL1, ACY1, CDC14B, RENBP, RUSF1, DNALI1, CRYGS, PAX8, ZNF575, ATP6V0A1, COL15A1, RASL10B, RGL3, DPP4, FGF7, MAP9, AZIN2, SEMA5A, LOC102723996, ZNF581, LDHC, CBLN3, PWWP2B, DPP7, PYROXD2, HSPB7, PPARG, ST3GAL3, CYTH3, NKX6-1, RNASET2, FIBIN, CFAP68, GUCY1A2, VEGFA, RNF128, NRROS, PRKAG1, GLT8D2, PCDH18, MID1IP1, AGAP1, COL6A1, IFITM1, SPRY4, ASAH1, GLI4, USP53, SDC2, CCDC85B, SVEP1, CYP7B1, TCF7, ST6GALNAC6, RETREG1, CHPT1, CEP350, PLA2G6, B2M, NTM, BTBD2, C1orf56, IL1R1, SAMD15, NFATC4, COL8A2, STK32C, IQSEC2, HACD4, SHMT2, NUDT6, RBPJ, DGCR6, ASPHD1, DACT1, C1orf53, PTPRU, PCDHGB2, HEXIM2, TMEM100, GREM1, CPA3, SLC27A5, GPRIN3, ZNF536, FAM20C, ARHGEF4, KDM4C, SRPX, STAT1, MST1R, GALNT5, TPT1, ATP8B4, GHDC, CTDSP1, COL4A5, S100A1, DHCR24, KCNS3, PAPPA, H1-0, DENND4C, NMRK1, HOXC10, PCDHGA5, ASS1, PCDHGB1, RGS2, SLC6A15, ABCC3, EVI2A, TMEM132B, CCT6B, PCSK9, CDC42EP5, RSPH4A, KCNG1, EHBP1L1, LONRF1, COPA, C1QTNF1, KLHDC1, SPEF2, ANK2, NPB, ACOT4, TMPRSS2, EPDR1, EIF4EBP3, KPRP, RPLP0, EFS, H1-2, ENDOV, DLG3, LRRC73, CAMK2D, SMIM10, FAXDC2, ITPKB, PLCD1, EMILIN2, AASDH, ZNF648, NBPF3, ADGRE2, H2AC6, LPIN1, SLC9A7, MTSS1, MPP7, CCDC136, IGF2R, TNK2, CSDC2, ERICH2, ASIC1, THBS2, IL36R, FBLN1, MFAP3L, GAS6, ALDOC, DEAF1, ANTXR1, OFD1, CDH11, ZDHHC1, SERGEF, MOB3C, PRKN, APOB, CCN3, NR4A3, ZNF333, LVRN, LMBRD1, SLIT3, S100A5, RNF213, UBE2D4, DACT3, UBALD2, RPSA2, PITX1, HMGCS1, KIAA1614, CMKLR2, ZNF32, CYS1, CLEC11A, MTARC1, RADIL, CDK20, PLXDC2, DOK6, OPLAH, KRTAP1-5, LNPK, PODNL1, MTHFD2, DYNC2I1, MX2, TMEM170B, VGF, CTDNEP1, IL20RB, RSPO4, TNFAIP6, AP3B2, CDKN2A, XDH, CC2D2A, IKZF2, VPS37D, FBLN7, CCDC157, RGS17, GRIK2, SQLE, TMEM150A, ASPA, BEST1, LIPC, IFI27L2, ADM2, CA12, STS, GALNT18, ADCY1, SETBP1, ZNF491, OLFML2A, CCDC191, C16orf86, CCDC170, TMEM191B, DENND2D, STAT4, DGCR6L, RPL30, PIWIL2, INSYN1, BTG1, ADRA2A, DISP2, RPL3, C14orf132, RNF24, DMGDH, KCNS2, PHYHD1, WFDC1, ARHGEF25, TNFSF12, INMT, EPS8L2, ECM2, CAMK2N1, LGALS3BP, DRC1, HOXB3, PARP8, PCDHGA4, DTWD1, COL14A1, XPNPEP2, VAMP4, SSBP2, TP53I11, IL13RA2, ZSCAN18, MT-ND2, LMF1, TCFL5, SARDH, LYPD6B, ALAD, THEMIS2, SIX5, HCN2, EXTL1, TAC1, CFAP299, RUBCNL, SEC16B, FMOD, ASAP3, BAG2, ZNF91, NBEA, ABHD14B, LURAP1L, PRPH2, MCEE, MPPE1, CDKN2D, EDNRA, SPG21, TEP1, AHR, MTURN, ZNF442, MT-ND4L, P4HA1, MASP1, RIPOR3, OCEL1, SDHAF3, SCARF2, MOCOS, KIT, MLPH, ALDH6A1, GPNMB, MT-ND5, APC2, ARMC9, MCMDC2, OAS2, CAMKMT, MMP19, PHLDB3, IRX3, ABHD15, CPEB1, HOXB8, PTGES, MYO18A, PSD3, LRRC2, SFRP2, NPAS3, CYP11A1, BHMT2, GSTM5, CCDC92, CACNA2D4, DYNLT5, HDDC2, SEPTIN9, MANBA, CPED1, LYVE1, NEO1, AGPAT1, CSAD, GSTM1, FAM20A, FAM174C, PRXL2C, HOGA1, SNX33, RNH1, ANKRD29, SNX18, TMEM129, ADPRHL1, INF2, IGFBP5, NXPH4, H2BC21, TRNP1, PCDHB2, WHRN, BBS9, ARNT2, FAT1, GCNT4, LRRIQ1, PGM1, BAIAP2, GPC3, RASSF4, STEAP3, MRGPRF, CUEDC1, ADAMTS13, MYO16, INHBB, AKAP3, CLBA1, ATP2A3, ABCA7, GLIPR1L2, STK32A, SYTL2, ANGPTL2, LRRC23, BMPER, SHISA4, DBI, FAM53A, LIMCH1, CMKLR1, SH3BGR, LMOD1, ZNF501, TSNAXIP1, SHANK1, SELENOM, ZCWPW1, PLEC, PROCA1, CAPN14, S1PR2, PIWIL4, AVPI1, SLC44A3, AK7, DES, CRELD1, FMO2, H2AC18, RPS9, KLF13, ZNF106, SYN2, NIPAL2, MFAP2, HDAC5, PTPN3, TFAP2C, C10orf143, SMIM20, P2RX6, SESN2, MAN2C1, PAPPA2, TMEM229B, MME, CLYBL, KCNAB2, JDP2, ZSCAN21, H2BC11, OVGP1, NUPR1, CREBRF, PLBD2, DPM3, C1orf198, PRRX2, SSU72, CRPPA, HOXC6, FGF5, PABPC3, LIPA, GTF3A, HADHA, PTK2B, NPAS1, SPIRE2, RAB7B, ADAM32, TSPAN31, TIMP3, KLHL35, REV3L, MFSD6, TRMT9B, DNAH1, THG1L, VASN, NPTX2, NRN1, LRRC46, SPRY1, MPZ, MROH6, ANKRD35, KAT2B, INSIG1, TRPC1, TMEM238, HOMER2, APCDD1L, MAGIX, MKX, ZNF197, EREG, CLIP3, KMT2B, ANKFN1, RASGRP2, SPG11, ALDH1L2, TMTC1, NCALD, CD109, IMPA2, BDKRB2, CITED4, IGDCC4, ADIRF, RPS4X, SEPTIN1, TUBE1, MSMO1, TTC29, KIF6, CPM, ALPK2, OLFM2, ANXA11, DAAM2, FBXO36, COQ8B, LOXL1, PSAT1, TMEM26, TEAD1, SLC1A4, GPC1, ABTB2, IL16, CFAP300, NME1-NME2, CD81, DUSP10, RNF32, GPR146, ZNF667, TRAF3IP2, TGFBR3L, NUDT22, LY6E, FAM167A, TPPP3, TACR2, CPXM2, FAM86B2, ANGPTL1, MYO9A, SCN9A, CD36, UBE2L6, TXLNB, CDK15, CAPS, PEPD, PRX, GLRX, TMEM198, SFI1, SCN1B, ACTA2, CDHR3, RMDN1, SMAD7, RAB33A, ADGRL1, MAP3K7CL, SYBU, PGAP4, MAP1A, DRAM2, ABHD6, ERRFI1, LZTS1, HOXD9, BTN3A2, AKAP19, ATP9A, ADAMTS5, MR1, GPAA1, OLAH, GYPE, CYP27A1, TMEM45A, TCEA2, BEAN1, ZNF358, ANKDD1A, HCFC1R1, AK8, SRD5A1, CLXN, A4GALT, PCDHGA12, ZNF366, SPATA20, IFT70B, ZNF883, TENM4, H2BC12, CYBRD1, EEF2, C1QL3, CAMK2A, KIF26B, FRRS1, KREMEN1, TSC22D3, PLXDC1, NBAS, INKA1, TMEM232, PRDM1, GPR160, SYNGR1, EPHB3, RAB42, CAPN5, RRAGD, FAHD2B, LYST, PEX12, RPS20, B3GNT9, RAB40B, APOD, BPHL, IL17RC, PHEX, APOL4, MYOZ2, PCDHGA1, PPM1K, PRLR, CLTCL1, NRG2, GYG2, ASPN, HLCS, MRAS, FAAP20, ZHX3, MDP1, ECHDC3, CD4, CYP1B1, NEK8, PBX1, ARHGAP12, SCD, CD7, ALX3, PCDHGC5, TEC, HSD17B8, MAN1A1, MFGE8, ST6GALNAC2, CEMIP, ABTB1, RPS18, TRIM61, POLI, FBXO41, SLC2A10, EMX2, IL7, ZNF233, KIAA0825, HNMT, RFNG, CUBN, FN3K, THBS4, KCTD4, C5, MT-CO2, PPFIA3, GARNL3, OGN, NECAB1, MT-CO1, LRP1B, TPP1, GALNT11, DOCK11, SLC7A5, FAH, KNDC1, HORMAD1, KRT17, DCHS2, PGPEP1, ZNF429, HSD11B1L, VSIG10L, SPAG8, ORAI3, SLC35H1, RAET1G, ICAM5, PCSK6, ADAMTS15, SLFN5, ZNF773, PLAG1, KRTAP2-3, CACNA2D3, METTL25B, SLC66A3, ZNF446, HIBADH, SLC22A15, ADAMTS2, SOX9, IRAG1, PTGER1, ROBO2, SEMA6A, LETMD1, CUL7, SPEGNB, NHS, PCDHA7, BICC1, TBX4, CORO6, SCGB2B2, FOXL2NB, PHC2, PMM1, EPHX2, SMIM10L2B, GRIA3, KIF19, YAP1, MOXD1, CHADL, KCNE4, PRKG2, CCL26, DOCK7, RNF150, CD83, MXI1, GLB1L2, NRXN2, PLEKHG1, TRAPPC9, COX7A1, ACSS2, MYLK4, LARGE1, CDON, LSS, CLCN6, TTLL7, SPRED1, MVP, TTLL3, PHLPP1, SNX21, LIMD1, DDIT4L, BAIAP2L2, SELPLG, SPTLC3, ACAT2, UROS, MRO, LHPP, FADS2, DLX1, GSN, ESPNL, TCEAL3, QPRT, EGR2, FGGY, RHBDL1, IGIP, SLC2A11, TIMP4, SYNE3, PRELP, EMILIN1, CCDC13, ZC3H12B, FYB1, DBT, RPL35, CTSK, SPRED2, ARHGEF5, DCN, SMARCD2, RGS9, NPL, ADAM33, AACS, FDPS, RAB39B, GLUD2, MEGF10, FTL, WDFY2, RECK, SRGAP3, OSR1, COXFA4L2, GPM6B, RPS19, RAB17, HSPA12A, DALRD3, LRRN4CL, TRIB3, KIFC2, CUL9, MTX3, ULBP1, PACS2, NATD1, F2RL3, TMEM8B, PTGFR, NT5M, CHAC1, NDRG1, WASHC5, CD248, ITIH5, VTI1B, PFKFB2, CMC4, NTSR1, DNAAF3, MT-ND1, AKR7A2, KCNMA1, MYO6, VSTM2L, CCNDBP1, SHOX2, ARHGEF19, MAGI2, AK5, CD82, KRT34, ADAMTSL5, MINDY2, PCDHGA3, OLFML3, MCF2L, EYA2, PTPRG, ROPN1L, GTF2IRD2, ANKRD22, GPR153, STEAP4, EN1, ZIC1, HECW1, TBC1D19, HLX, HOXB9, RIMBP3, ZKSCAN7, PCSK1N, FDFT1, SALL2, GJC2, SLC1A2, GYPC, KLF4, MAB21L1, SLC33A2, GLYATL2, ISL2, ZC3H6, PLPP3, TPCN1, H4C14, PLEKHA4, SPON1, LRFN3, PDCD4, SEPTIN4, TBX19, C8orf88, CTDSP2, IFI6, GALNT14, SH2B2, IFIT1, CPNE7, MSX1, PEX7, ZFP36, PMCH, CKMT2, VAMP1, S100A4, WNT9A, OBSL1, TSPAN10, DNAI3, CLDN5, SCN2A, GNG7, GFRA2, CPNE8, AOX1, SLC46A3, UBA7, TEX264, MT-ND4, PTPRM, WDR19, PIERCE2, PLEKHA2, POMC, GRAMD1B, FCRLA, TBX15, PAG1, SRPK3, ARHGAP25, PTPN13, LTBP1, SLC9A9, NEURL2, BCAS1, FAM227B, GPSM2, OSR2, CATSPERT, CILP2, MPV17, ARL4D, RNF227, EZH1, CYGB, ARHGEF17, TMC8, MMP24OS, CD72, TOM1L1, TESK2, TM6SF2, CFAP410, BIVM, LIN7B, CREB3L1, PCDHGA10, PCDHGA6, MYO1D, PCYT2, KAT6B, ADAMTS14, CARF, SLC44A1, GSTM4, WNT5A, BTN3A3, PRKG1, CLEC2A, IDNK, GGACT, ZNF560, GNG2, ESYT3, C12orf75, EBF2, FAM81A, TBX2, SAMD4B, S100A3, KCNN3, SFT2D1, FOXO3, RARG, RAMP1, PLPP1, CORO2B, PCDH12, CREG1, RNF157, HSPB3, HTR2B, TRIB2, ZMYND12, PGAP3, TAS1R1, RPL13, LOC105373989, C16orf46, ZNF688, SYCE1, SACK1H, PTGER2, CCDC106, DLL4, JMY, ENOX1, CACNA1C, REPS2, BCL2L11, CSTA, MINDY1, STMN2, ENPEP, DENND6B, DRC10, RPS6KA2, IFITM10, PALD1, PLAC9, TRPC3, SLC17A7, TENT5A, HCST, IP6K3, GLUD1, PTGIS, PINLYP, HTR2A, PLAAT4, MVD, RIPOR2, PROS1, POPDC3, OLFML1, ABHD2, MAMDC2, SNX32, DPH5, CCDC91, FASN, DKK2, TYMP, TMEM143, KLRG1, MYH9, MAP7, MSC, RPL12, AR, SPARCL1, ACSL5, STKLD1, HLA-C, YBX1, ADGRA2, REEP6, IQCH, EVC2, EML2, PCK2, AHRR, TLDC2, RPL4, TMEM86B, ACTR1B, FBXW5, DNAJC13, ZFP36L2, SSPN, ERCC5, LRP3, TMT1B, CD63, TAFA2, STX1B, HSPB2, SLC16A7, RASSF5, RUNX2, SPON2, CCDC102B, SGCD, FTH1, BEND6, MINDY4, DUSP15, PPARGC1A, RNLS, ALKBH2, OXLD1, FABP3, CLIC2, PCCA, ADM, IDI1, KCNIP3, PCDHGA9, NMNAT2, SGCG, TSHZ2, GUK1, TNS3, LAMA5, PIK3R1, NOVA1, EDNRB, SLC12A8, TMEM266, OLFM1, MZF1, JCAD, TPD52L1, ZNF684, TPBG, AMACR, NDP, DNAI4, APEH, VIT, SOD3, DIAPH2, PI4KA, LAMA2, PCDHGB3, THRB, FRAS1, HAND1, PNMA8B, MAP2K5, CHURC1, SLC35F5, TOMM7, NRL, C14orf93, DHCR7, COL10A1, CFD, MTCL3, CASP1, VEGFB, SLC4A5, TSLP, ZFHX4, KLF9, CPQ, CDC42EP3, HAND2, CSPG4, EFCAB6, KIF17, TCEA3, PTGDS, ANK1, PEX11G, SETDB2, ERGIC1, BBS12, GALNT16, RPS2, DHX58, PHLDA1, XPC, CLIP4, LRATD1, PPL, PHGDH, CARD9, KATNAL2, LAYN, FNDC5, FPR1, AP2A1, ACAP3, IDUA, MT-ATP8, DOK1, DDR2, MARCHF10, RTN2, PC, F10, TMEM219, DYNC2H1, NBL1, SUSD2, PDE4A, NCOA2, WDR31, RHBDD1, CACNA1G, ADGRB1, HR, STON1, ENPP1, NXPE3, NAA80, METRN, PSMB9, PAN2, SLC13A3, DEPP1, INSC, ZDHHC4, SLC67A1, PDGFRA, LOC102724334, TMEM63A, NUDT7, EIF4E3, SLC15A3, DUSP19, ZER1, PDZRN3, PTGIR, LTK, TNFRSF19, HAGHL, SOX15, LMO4, PPP2R2C, CASTOR1, GALNT15, SLC22A17, PRR7, DNPH1, STON2, SEMA3E, RCOR2, CRABP2, STRADB, H2AJ, NR4A1, SNX29, KCND1, RPL18A, SLC31A1, ACAP1, ANKMY1, MCRIP2, IDH1, GLIS2, RTL5, APOBEC3C, PSPH, TBCK, THRA, KCNJ15, TNS2, CPS1, SERINC2, CTSL, ARHGEF40, BATF2, MSX2, MXRA8, PEX6, CCND1, MTSS2, MACROD2, FMO4, GALM, TNFSF13B, PPM1N, PABPC5, SQOR, ZCCHC24, DDIT3, MOSMO, DNAAF9, MPG, FAAH, SYT7, PRR5, PPP1R14C, SLC2A4RG, SERPINA3, NCKAP5, ST8SIA5, LAMA1, AARS1, ASB13, AFAP1L2, ZNF558, INO80, P2RX5, SKAP1, SECTM1, EHD3, PCDHGA2, MMP11, MT-CO3, RFTN2, S100P, APCDD1, ZBTB16, HMGCR, NTNG1, SELENOW, DPYD, MDGA1, C20orf204, PCDHGC3, NENF, GLDN, ABCB4, DUSP4, MARCHF2, TARBP1, TFAP2A, EBF1, OSBPL6, EBF3, EVA1B, BRD3OS, ANXA4, B4GALT2, ADAMTS8, IRX5, SELENBP1, THNSL2, TRIM66, NR2F1, TNFRSF11B, ENPP5, H2AC11, ACKR4, SYP, GPC4, CYSTM1, KYAT1, SSTR1, SERPINF1, TTC39B, AHDC1, SERPING1, DMKN, H2AC19, SLC49A3, FAM110B, CEL, PNRC1, PCDHB9, FMN2, PCED1A, NINJ2, MAPT, PABIR3, PTP4A3, SAXO4, CDKN1C, CDC14C, GPRASP1, MCOLN2, AKNAD1, FOXD1, PARP3, PDPN, LPAR1, PCDHB7, MSR1, UFSP1, CCNB1IP1, EMB, EPAS1, ANO3, CYB5A, SH3KBP1, IRX2, HABP4, RGS11, ATF4, RGS16, WDR81, STARD5, SCFD2, ENTREP3, LMO7, GBP5, IL21R, EEIG1, PLEKHH2, FOXQ1, PPP1R36, TNRC18, TPGS1, CYP26B1, BBS10, FBXL8, MVB12A, CYB5R2, LARP6, RNPEPL1, C1QL1, AMPD3, HES7, PTK7, RASL12, GXYLT2, NSMF, ZBTB47, ITGA7, TRPM4, IL11RA, YPEL1, RHOQ, TMEM119, MYO1B, RPL37A, CLGN, TBC1D17, ICOSLG, HSD17B11, PLIN2, PID1, UST, PRICKLE2, ODAD4, CTH, NAALADL2, ZNF385D, SPSB2, GEM, RANBP3L, AQP1, RPL13A, RIN1, SLC43A1, GCK, NPHP4, FAS, SREBF1, SLCO2A1, ECM1, PABPC4, LENG9, JPH2, SMDT1, PTCD2, LGALS3, HS3ST3B1, NAALADL1, ARL2, PTH1R, SMIM29, CST6, ALDH3B1, FBXL15, ASH1L, CNNM2, H2AC25, SNED1, FOXP2, RNASEL, LACTB2, TMEM54, BCAS3, SOD2, AKR7A3, TM7SF2, COLGALT2, FNDC10, VPS51, STN1, AKNA, B3GAT3, SEMA4A, HIF3A, ARSG, SOWAHC, TK2, PLEKHF1, LYPD3, FAIM2, EPHB6, TIMP2, NFXL1, ASNS, ADGRE5, CCNG1, CD14, ITGA10, VGLL3, SIPA1L1, GLUL, PECR, RPLP1, ABAT, HSPB6, TOB1, GTF2IRD2B, SLC25A1, RCBTB2, RPS14, TGFB3, BBLN, PNPLA7, SPIN2B, STMN3, DENND2C, SOCS5, SLC35E2B, PPARA, RPS27, HUNK, BBOF1, SGCA, LRBA, ARHGAP26, SLC25A6, SIRT4, CORIN, DNM1, HSD17B6, C15orf61, HOXC4, PPFIA2, FGF1, LDHD, SLC14A1, C4orf36, RDH5, OGDH, PLEKHH3, SMKR1, CCDC89, PJVK, PPP2R5A, HFE, ISM1, CACNB1, LNP1, FOXF2, ADGRD1, LRRK2, ANKRD34A, STC1, BCAS4, TUBGCP6, GHR, HS1BP3, ADCY9, CRTAP, MEIS3, CDKL3, CKB, CACNA1H, BCL6, SATB2, RTN4RL1, CLEC2B, CTF1, PLBD1, MKNK2, BMPR1A, NID2, PRUNE2, TRPS1, PCDHB16, RILP, PORCN, SLC39A11, KCNK2, B3GALT9, NFIX, ADGRB2, ANKH, CYP19A1, ZNF425, CYP51A1, SIDT2, LPIN3, PIK3R2, SERP2, LEPR, PITX2, PCBP3, GDE1, SLC16A6, H4C15, PTPRH, SLC11A1, SLC25A43, SNTA1, CHN1, REEP2, CAB39L, RSU1, TMEM223, ALPK1, PIGV, ANKRD65, PIK3AP1, MT-CYB, PEX5, HGF, C8orf82, COL21A1, HS3ST2, KCNT2, GRAMD2B, ADH1B, APOBEC3D, DEPTOR, MGMT, NAB2, THY1, SLC6A9, DUSP28, SLC26A4, MMP17, PRR16, MAPKAPK3, TIMP1, SLC29A4, PCDHB6, SUGCT, ARRDC4, HPD, SORT1, SELENOP, CTDSPL, CDNF, WNT5B

Column: 41598_2025_18678_MOESM6_ESM.xlsx-Main-_3C_all_DEGs-Unnamed_20
Genes (435): MARCHF4, EXOC6, SPOCD1, ACKR1, FBXO32, MPZL2, GBX2, FBXL13, NAALAD2, CFAP251, TMEM154, IGF2BP3, BHLHE40, TUFT1, LIPG, PLS1, HECW2, IER3, KRT19, DPF3, CLDN14, CISD1, SGMS2, EVA1C, FOXC2, CDH6, F2RL1, CD274, PTPN1, DCAF12L1, SPATA31H1, RPL39, COBLL1, PPP1R3B, HSH2D, USP18, RAC2, RHOB, SOX4, EEF1A2, POTEM, RAB3C, CDH2, ROBO4, GPRC5A, BPGM, MIPOL1, EXT1, PLAC8, GPR37, CPA4, STK38L, CLDN1, C3orf52, LOC102724428, PLOD2, ZNF697, RGS5, GRB14, NRG1, SH2D2A, SPATS2, ADRB1, ELAPOR1, CRIM1, SEMA3D, DIO2, HSD17B2, LNX2, DDX3Y, FBN2, MAPRE2, CCDC190, NLGN1, TINAGL1, NFE2L3, TMEM88, IFFO2, TLE6, IL4I1, BMP6, RNF144B, MAOA, ATP8A2, FZD4, TLR4, PRR15, SKIL, GLCE, SGK1, SELP, DMRTA1, ETNK2, SULT1A1, RNF121, OAS1, ITPR2, CD69, PDLIM7, FERMT1, NIPAL1, ZNF365, SDSL, MXD1, NEGR1, DSC3, ALOX5AP, PDE3A, SINHCAF, NRXN3, CCDC68, SPECC1, PIR, ANKRD50, MEST, AFF3, NEXN, GNG12, PARP12, CNN2, PLEKHA6, CCNA1, ZNF804A, NEK6, ICAM1, CADM3, TXNRD1, TXNDC5, CCDC81, ANKRD18A, SLC29A1, TCIM, ID1, TLL1, GCKR, ELFN2, FAM171A1, GPR4, ISOC1, TIFA, CREB5, SNAI1, ENG, MOV10L1, IGFBP1, HTR1D, PLPP4, RND3, EDIL3, ANK3, IL6, RGS4, TOX, PTGER4, EIF1AY, MB21D2, ART4, SLC35F2, SH3BGRL2, BGN, P3H2, GATA6, OTOGL, GPC5, ZNF423, ZFY, CCN2, PRKCE, SULT1E1, RAB3IP, SHISA2, PLA2G4A, SLC44A5, PKP2, ITGB3, TPM1, SERPINB9, HBEGF, NEDD9, ADGRG6, ANKRD18B, EPB41L3, FHL2, DAW1, TXNRD2, LYPD1, GNA14, PAX9, HMGA2, ZNF185, FRMD5, NEDD4L, IPPK, HEY2, DHH, KSR1, SDK1, KBTBD8, PPP1R13L, HSPB8, ZNF296, MYL12B, CLIC3, NRK, FLT1, CLCN4, COL25A1, CYP2S1, GVQW3, PREX2, SPOCK1, FSTL3, OCIAD2, ATP1B1, ANKRD2, KRT80, SYNPO, PAPSS2, CLDN11, KCTD16, IL1A, TNFSF4, HAS3, IL18, PVR, PROCR, NOCT, RUNDC3B, ZNF704, DMD, DUSP8, RFFL, SMURF2, ANOS1, GLIPR1, PTPRF, ZNF280B, LYL1, MTMR10, FILIP1L, GDF6, NR3C2, ZNF175, JPT1, CARD11, DGAT2, SEMA3F, RTKN2, FGD4, INHBA, ENC1, ITGB8, ODAD2, MARVELD2, DYNC1I1, HOXA3, HOXA1, ANXA3, STYK1, F2RL2, SOBP, BDNF, RSPO3, NOL4L, NOG, EXOC3L2, ALDH1A1, KSR2, NPW, IQGAP2, CASP4, IL33R, MEDAG, CNTN1, NMT2, RAD9B, PELI1, PTHLH, EHD4, SLC30A3, HRH1, CXCL8, GSDMC, PEAR1, GLIPR2, TBX18, MITF, SUSD5, F2R, MICAL2, KRT7, ZNF620, RPS10, APLN, PDE1C, HHIP, TNFSF15, SRGN, PTGFRN, ARHGDIB, SCARB1, MAF, TGFB2, FGF13, ATF7IP2, ABL2, PLSCR4, ANGPTL4, ZXDB, P2RY2, PDGFA, LRRC17, CEND1, MCTP1, LRATD2, HOXA4, TM6SF1, RFX2, CSRP1, NR2F2, SEMA6D, RHOF, PRKACB, POLR3G, EDN1, MT1A, PTPRB, SPAAR, PAWR, PTPRE, GSTT2, RND1, PCSK1, PRSS23, CCDC85A, WDFY4, TPK1, TCAF2, TJP2, LAMP3, ALX1, TUBA8, DNASE1L1, RGS7, CCIN, AP1S3, ARHGAP24, FBLIM1, PNMA2, SFXN2, PPP1R3G, INSYN2B, KLHL13, SLC7A14, PCDH7, PTGS2, VCAM1, ARHGDIG, BMP4, CCL2, SELE, PDE10A, NFKBIE, NRCAM, ARFGEF3, TRAF1, MGARP, PDGFB, IGFBP7, SORBS2, SIK1, FNDC3B, TMEM217, ITM2A, SERPINE1, CARD16, SLC7A2, EFEMP1, PDLIM3, TGM2, TUBB3, NF2, C1orf226, ESM1, TEX15, NNMT, PDLIM5, SERPIND1, ADTRP, PSTPIP2, PLXNA4, BCL2A1, SYTL3, AJUBA, MLIP, ZYX, CHRNE, SPI1, RGS2, SCN2A, TNIK, MYLK2, SAMSN1, PTX3, PRICKLE1, CENPV, HTR1B, CABLES1, TMEM108, DKK1, UNC13D, NTN4, ABI3, SULT1B1, ECI2, GULP1, DUSP23, CRISPLD1, MYEOV, ANKRD1, KRT18, MLLT11, EPHB2, TNFSF18, ADGRG1, UGCG, NAP1L2, HIVEP1, IFI27, JAG1, CD9, SHISA3, RARB, FST, GNGT2
